Gene lists read by software from the paper's tables and supplementary files (Rummagene). Names were converted to human gene symbols, whatever the organism studied; row order is not kept.

Genes (10): PRKACB, IL1A, SLC16A3, NOS2, PFKP, ANGPTL4, FBP1, ADM, CD44, MMP14
Column: med-2025-1247-sm.pdf-1-Unnamed_0

Genes (10): AK4, EDN1, MPC1, AQP1, IRS2, NR4A1, PTGIS, GPD1, PHGDH, STC1
Column: med-2025-1247-sm.pdf-1-Unnamed_1

Genes (10): NUP210, JUND, ALDOB, BNIP3, MPC2, STC2, PYGB, HILPDA, PKLR, ENO1
Column: med-2025-1247-sm.pdf-1-Gene_symbol

Genes (10): PCK1, TIGAR, RGCC, HK3, PLAT, KCNMB1, ENO2, CBFA2T3, ALDOC, MYCN
Column: med-2025-1247-sm.pdf-1-Unnamed_2

Genes (10): PDGFA, HMOX1, CCNA2, LDHB, VEGFA, NDRG1, ANG, EPAS1, PMAIP1, SLC16A1
Column: med-2025-1247-sm.pdf-1-Unnamed_3

Genes (6): VEGFA, ALDOC, IL1A, NDRG1, PHGDH, CCNA2
Column: med-2025-1247-sm.pdf-2-mRNA

Genes (273): GCKR, NUP107, TIGAR, MYCN, FOS, NUP35, TPR, SHMT2, NUP214, CD44, SLC16A1, PDHB, TP53, NUP155, SOD2, CCNA2, LDHA, VEGFB, PINK1, SLC37A4, P4HA1, VEGFC, CHCHD2, ANGPT2, KIF2A, ITPR2, MFN2, TMBIM6, SDHB, PRKACA, IDH1, HK1, NFE2L2, OGDH, NUP42, IRS2, CBFA2T3, PFKFB3, EDN1, ENO3, SLC2A3, EGLN3, TGFB2, IRAK1, HMOX1, MMP14, TLR2, NUP37, HSPA5, RB1, PRKACG, SLC2A4, RBPJ, PLAU, NUP88, SLC2A1, EP300, SMAD4, PSEN2, PGF, PDK1, GNPDA1, PGK2, MET, MGARP, NUP50, PRKAA1, GPD1, PPP2R1B, PKM, PMAIP1, JUND, PGAM1, NUP54, MDH1, LDHC, PGAM2, NUP133, STUB1, HYOU1, NUP85, AJUBA, PPP2R5D, PHGDH, MMP2, APAF1, WTIP, KCNMB1, NDUFA1, NUP93, HILPDA, HIF1AN, SEH1L, HIF3A, LHPP, TPI1, G6PD, BPGM, CS, THBS1, STC2, HIGD1A, BIRC2, DDIT4, PDK3, PLOD2, ALKBH5, NDRG1, EPAS1, NR4A1, EGLN2, ADORA1, GNPDA2, CXCR4, GPD2, ATP5F1D, FH, ITGA2, AQP1, SDHA, PFKFB1, CITED2, ALK, NUP62, PFKFB2, HMOX2, PDK2, HIF1A, ALDH9A1, CAV1, PTGIS, NOL3, CA9, LONP1, PC, NOS2, TNF, NACC1, CYP1A1, GCK, EPO, RGCC, PRDM14, PFKL, PTGS2, TKTL1, PCK2, ITPR1, AKR1A1, CXCL8, SEC13, DPP4, PFKFB4, PFKP, HSP90B1, PDHA1, NUP160, GFAP, SLC29A1, VCAM1, GAPDHS, FBP2, DLAT, NUP205, ANG, ACTB, NUP43, SLC16A3, MPC1, PLAT, PGP, PIK3CB, PGM2L1, PKLR, ALDOA, SLC11A2, GPAT3, LIMD1, BCL2, SLC2A2, NUP210, TH, SOD1, BNIP3, AAAS, HK3, STC1, EGR1, FAM162A, CAT, CDKN1B, ENO1, GOT1, NUP188, PDHA2, EGFR, LOXL2, SLC2A5, CARD16, ERO1A, ADPGK, GAPDH, FBP1, CEBPA, PPP2CB, PGK1, NDC1, MYC, PRKACB, HSF1, ARNT, PFKM, PML, MDM2, PPIA, CD38, VEGFA, ATF2, ECD, G6PC1, PPARG, POM121, RAE1, VHL, SLC25A6, PPARD, MDH2, SLC25A13, AK4, SIRT2, CXCL12, LEP, CREBBP, GOT2, NUP153, GSTP1, LDHB, PCK1, PYGB, NOS1, TFRC, NUP98, HK2, PDGFA, KCNMA1, RUNX1, ALDOB, DLD, AURKB, RORA, LDHAL6B, GPI, PGAM4, P4HB, PPP2CA, ATM, NUP58, ACLY, RANBP2, GYS1, ALDOC, BNIP3L, PLOD1, EGLN1, ADM, ANGPTL4, TGFB3, IL1A, PPARA, PPP2R1A, ENO2, IDH2, MPC2
Column: med-2025-1247-sm1.xlsx-Sheet1-ID

Genes (75): HIF1AN, GAPDHS, HK2, CD38, MMP2, HYOU1, GCKR, CAV1, RUNX1, SLC29A1, SLC2A5, PKM, G6PC1, TGFB3, CXCR4, NOS1, LOXL2, LDHAL6B, TPR, TNF, TKTL1, PGAM2, GFAP, FBP2, ARNT, PFKFB1, THBS1, MYC, TP53, SLC2A2, HIF3A, IDH2, DDIT4, NDUFA1, PGF, GPI, LIMD1, CXCL12, PPP2R5D, AAAS, CAT, P4HB, SLC2A1, EGLN3, CARD16, EPO, PDHA2, PFKFB3, ADORA1, TPI1, GCK, CA9, GPAT3, PFKFB4, TH, SLC2A3, EGFR, VEGFC, NUP188, PRDM14, CYP1A1, LEP, VCAM1, MGARP, PPP2CB, GAPDH, SLC11A2, PLAU, ACTB, DPP4, ALKBH5, PFKFB2, BCL2, PPARG, SOD1
Column: med-2025-1247-sm2.xlsx-Sheet1-Only_HGRGs

Genes (198): NUP35, SHMT2, PINK1, CHCHD2, HMOX2, G6PD, TFRC, LHPP, PGK2, KCNMB1, FBP1, EP300, PIK3CB, BIRC2, SLC16A1, ADPGK, PFKM, CITED2, PYGB, STC1, VHL, SLC25A6, NACC1, ENO1, BNIP3L, SEC13, NUP160, KIF2A, ANG, PMAIP1, NUP205, RANBP2, GPD1, APAF1, ADM, ENO3, ITGA2, PGP, GNPDA2, GPD2, NR4A1, SLC2A4, TLR2, NUP107, MDH2, STC2, POM121, PDK1, RAE1, AJUBA, HMOX1, CBFA2T3, NUP153, SOD2, ATM, DLD, SDHB, CS, PHGDH, NUP133, MFN2, VEGFB, STUB1, ACLY, PRKACG, AK4, MET, PTGS2, NDRG1, PTGIS, ATP5F1D, HIGD1A, NUP37, SLC37A4, RGCC, PGAM4, HIF1A, NDC1, TIGAR, HK1, NUP88, CXCL8, PLOD1, SIRT2, EPAS1, NUP42, PCK1, AQP1, ALDH9A1, GNPDA1, JUND, CREBBP, IRS2, NUP62, NFE2L2, TGFB2, ANGPTL4, RBPJ, MPC2, ECD, EGR1, PCK2, PPIA, ATF2, PPP2R1A, WTIP, PRKACA, RORA, HK3, EGLN2, FH, IL1A, LONP1, SLC16A3, PML, LDHA, MDH1, NUP155, KCNMA1, PPP2R1B, EGLN1, HSP90B1, MDM2, NUP50, PSEN2, PRKAA1, SDHA, AKR1A1, MMP14, IDH1, PGM2L1, PRKACB, DLAT, PDK2, LDHC, PLAT, FOS, PFKL, ITPR2, NUP54, P4HA1, ALDOB, PLOD2, RB1, ITPR1, PC, ERO1A, NUP214, FAM162A, PFKP, CD44, NOL3, MYCN, PPARD, PDHA1, LDHB, GYS1, TMBIM6, PPP2CA, GOT2, NUP43, CDKN1B, HSF1, SEH1L, HILPDA, PPARA, PDHB, PDGFA, ENO2, NOS2, PGAM1, BNIP3, ANGPT2, IRAK1, GOT1, NUP93, SLC25A13, NUP85, EDN1, NUP58, PDK3, CEBPA, PGK1, ALDOA, OGDH, ALDOC, HSPA5, CCNA2, MPC1, BPGM, NUP210, SMAD4, PKLR, GSTP1, ALK, AURKB, VEGFA, NUP98
Column: med-2025-1247-sm2.xlsx-Sheet1-HGRGs_AND_DEGs

Paper: PMC12452079
